Paper: PMC13726427 (part 2 of 2)
Source: Rummagene, which extracts columns of genes from supplementary tables. Genes are given as human symbols even where the study used another organism, and not in the table's order.

Column: jciinsight-11-202419-s068.xlsx-A673_VTP_vs_control_tumors-ENSEMBL; jciinsight-11-202419-s068.xlsx-A673_VTP_vs_control_tumors-gene_name
Genes (188): RAPGEF2, CEMIP2, EIF4EBP3, SDK2, PLA2G3, CCNJ, RUNX3, MMP17, PFKFB3, PLS3, SUSD5, MR1, MAML2, FREM1, CRABP1, PNCK, KIF5C, ZBTB12, IGSF10, GPER1, MYPN, BCL11A, SIM2, PRRG4, RFTN2, PDE1A, PRSS35, HAND2, LYN, CYP26B1, STON1, ANO1, REV3L, KIF21A, CDKN2C, B3GLCT, AKR1C1, HOXA10, UCHL1, EEF1A2, PCSK6, UNC5C, IGLON5, NFATC2, SEPTIN3, NOVA1, LSAMP, SLFN5, FAM124B, SDAD1, TGFBR2, SYK, FRMD6, ST6GALNAC2, PDE3A, SYTL5, MERTK, TRHDE, CORO1A, SLC43A1, CLVS2, CYP2A13, PTH2R, RIMS4, CLIP1, PLCH1, HLF, CPE, WDR77, NALF2, SIGLEC15, DST, APOBEC3F, ALDH1A3, IPO11, APOBEC3C, OLFML3, HTR1F, SOBP, GPC4, HSPA12A, MDFIC, SOCS2, KIF26A, EFNB1, UNC5B, SLC6A8, NTSR1, ACOT1, SHH, MFSD12, C1orf21, ZNF747, EPB41L2, CD79A, PLIN4, COXFA4L2, CSPG5, ACTA2, XAF1, ATP6V0B, CAMSAP3, LIPG, GARRE1, MYOF, COBLL1, SLC1A6, NBPF15, THY1, HAP1, ZNF395, TEF, KANK2, GNAI1, MAGED4B, LNPEP, B4GALT6, CXCL14, CLMP, SERPINB1, SBK1, FGF1, DKK3, RPS6KA5, SLC27A3, SLC25A21, MMP1, ACTL8, CYTH1, SYT1, SASH1, GRP, STAMBPL1, ATXN1, MTERF3, PTPN13, AKR1C2, GPX7, ZNF558, NCOA1, BCAS3, KCNQ2, A2M, ACVRL1, ARHGAP26, INSRR, PALM3, TCEAL3, FSD1, JAG2, PNPLA3, HIPK3, GRIP2, DLX3, IFFO2, BMP7, RAB31, MEIS3, CYBRD1, RBM20, LCA5, COL4A1, IGSF1, FLRT2, NR3C1, EPHA3, PDLIM2, RORB, CHSY1, CEP43, SLITRK5, FRZB, KIAA1549L, PCDHGA6, FRAS1, ITGA3, STRA6, NDST4, ZNF331, ATOH8, RBM43, STOX2, RASAL2, ADCY1, ACOT2, LCN10, GRIK2, GPR176

Column: jciinsight-11-202419-s068.xlsx-TC32_VTP_vs_control_tumors-ENSEMBL
Genes (2494): AGAP2, PLCB3, SLC34A2, MAFB, TLE3, REEP2, PRICKLE2, RHBDF1, CDH4, AGAP9, GLRB, GDF6, FABP6, GABPB1, KLF2, SLC25A25, MLH3, RNF145, GALNS, TENM2, CSMD2, GPSM2, MDH1B, CCDC13, CCDC102A, POLE3, MDFIC, CSMD1, GANAB, KIF5C, DBNDD1, SNTG1, DAB2IP, PHLDA1, CREB3L2, DDX46, CBFB, CCDC181, XPO1, LVRN, TNFRSF10D, SNAI1, SH2D3C, FAM174A, RUNDC3A, MAST1, GLA, PPP1R17, UNC13A, EVI2A, RASA4B, DNAH11, CCDC184, POLR3B, ARC, SMC1A, FRYL, ZNF609, DCLK1, PAM16, GAL3ST4, ARHGAP42, CBFA2T2, CACNB2, ANP32A, HSPG2, MMP16, GLS2, DHRS1, INCENP, ZBTB18, BMP2K, EPB41L3, IPO5, C21orf91, ZNF407, SLC38A10, KCNK1, SCRIB, ANKS1B, NDST1, TRNAU1AP, GRM1, SMIM29, SPEN, EID2, MYCL, PSD3, C4orf36, PIWIL1, SYNJ2, PTP4A3, ZNF10, S1PR3, RPS15A, PDE4DIP, PLK5, SGMS2, OR3A2, KIF1A, RABL2A, KIAA0513, PCSK5, SLC35F3, CLDN1, CDC42EP4, DCAF6, EIF4EBP2, EDF1, REST, BBC3, NPIPB2, KCNK4, ADH5, ZNF280C, ZDBF2, HLA-DMB, SEZ6L, PARVA, H2AC25, DSCAM, BRINP2, PDE7B, HPCA, NUAK2, TRRAP, ZNF525, ARHGDIG, RBL1, SLC8A1, RAC2, LIN37, CRYBG1, CAPG, NAV2, GARIN5A, FAAH, MOB1A, CYP4F3, ANKS1A, KIFC1, BAD, RAD21L1, CELF6, TFR2, TTLL3, RETREG1, NOTCH1, P3H3, UBE3B, GNG4, MMP2, TASOR2, HLA-A, IPO11, ZBTB40, ABCA10, PLCG2, SPRN, CDH13, NBPF10, MED1, BSCL2, ARHGAP18, GPER1, CAMSAP3, EML1, NPIPB12, INTS8, TMEM184C, CGREF1, SERTAD2, PTK2, GABARAPL2, BMPR1B, PRDM11, CPNE7, NDST4, INPPL1, RAB3A, CKB, EXT1, FKBP10, EFHD1, JUNB, SYN1, SCG2, LRCH1, NPIPB4, MGARP, KCNAB3, NUP160, MSRB3, ESRP1, PAPOLA, GTF3C1, PLA2R1, SYNGR4, L3MBTL4, PICK1, GAL3ST2, GCHFR, CSRP2, CCDC107, CHADL, PPP1R10, ARPP21, TEKT5, NCS1, NFATC3, MGA, TNS3, HNRNPM, NPPA, KHK, CENPF, CFD, RPS27A, TMPRSS2, NPIPB5, PER1, MZT2B, PIGZ, OPTN, SNX1, VAV2, ZNF483, UBTF, BLM, ENOX1, LOC112267897, ZMYM4, RPL34, SDHAF4, NKX2-2, IQCK, IGF2BP3, ASPHD1, CD59, KANK1, RUNX3, UBA7, NAT14, VCP, NBPF19, SPIN1, CFAP184, MCRIP2, IDH1, ABCG1, OPRM1, TTF2, CXCL12, RPL36AL, GART, SULT4A1, PCSK4, SRPK3, SLC37A1, IWS1, MACROD1, SYT5, MEX3D, PTPRH, TSPAN7, WNT5A, NMNAT2, NEIL1, KLC3, SLC13A3, SPHK1, PRAMEF1, HDAC8, COQ2, LYSMD2, HYPK, RPL38, MTCL1, HMG20A, DCP2, PACSIN2, PLCB1, RHCE, GLI1, FAM216A, CABCOCO1, DBH, SMKR1, MAP4K4, ACSL6, ZNF69, MS4A8, SLC25A4, CD58, NR3C1, CERKL, PFAS, ICA1L, ACACB, SYCE1, SOX11, XAF1, UBE2G1, TRIM9, SH3BP4, ARHGAP28, STMN4, SHPRH, APLP1, ITM2B, ARSG, KRT17, WWC2, PRKAB2, PDZD4, SCLY, FREM2, ISG15, CACHD1, NCOR2, TMEM63A, KIAA0408, SMC2, CAPRIN1, CFAP300, ICAM2, LRRC8A, SORL1, PARG, RNF150, TLN1, CYB5D2, ADRA1B, C2CD3, ADRB3, GNAS, NXT2, B3GAT3, SYP, TCF4, SHISA7, RANBP2, RRAS2, TTK, ASPDH, IDH3G, CCDC85B, LOC102724428, COL3A1, PAQR7, ARG2, ST6GALNAC3, HOXB9, ZSCAN1, ABCB11, DKK1, ZNF154, PLAUR, DLL1, IL2RB, POU6F1, SLC16A14, PHACTR2, TBCK, ABLIM2, JPH4, PPDPF, HOXD13, SERPINH1, CACNB1, TMT1B, KAZN, SOCS2, CD276, YIPF2, RPS6KA6, MARCHF9, ISLR, CSMD3, VCL, GABBR2, EVA1C, LTC4S, ENC1, HYI, ABL1, TNFRSF10A, AHI1, RCBTB1, MB, C1orf198, KASH5, LDLRAD3, FEV, YPEL3, FOXN2, STON1, PLEKHM3, RBBP5, RASGRP2, TUBB3, CHAMP1, FHOD3, FUT8, SLC25A12, HOXC9, CRELD2, MCC, CBX1, TTLL5, PRELP, GLT8D2, CREM, IRF7, TMEM178A, SLC25A28, RMDN1, PDE10A, ZNF827, DVL1, ARHGEF26, TMEM260, TMCO4, CRACR2B, BAIAP2L2, ARHGAP31, NDRG4, RPL11, ZNF700, RREB1, ALG9, ADRA2A, ZNF185, JARID2, GPLD1, CYFIP1, ETFB, STOML1, SGSM2, HNF4G, CDC42EP2, GPSM3, INSM1, ATP7B, DAB1, TNNI3, SDR42E1, UPP1, RNASEK, CCN4, MAFF, HEYL, SLC16A11, USE1, FGFR3, WWTR1, FBXO2, KBTBD3, AQR, SNX32, HOXB13, CEACAM19, BCO2, AFG1L, MAPK8IP1, THOC3, EPHA3, FZD4, PIWIL4, MTSS2, DNMBP, BCAT1, CHERP, PLAT, SKP2, FDX1, SPATA6, PTPRN2, VAMP2, ATP6V0E2, GADD45A, GCN1, ATF5, RABL3, MPHOSPH9, PANX1, RPS16, RAB11FIP5, ZNF219, CES4A, TIGD1, TAGLN3, CACNA2D1, MMP24OS, PIGL, UBE2B, BIRC3, GPR17, SLC39A8, IPO9, CAMTA1, MRPS18B, NOSIP, FADS3, CEBPD, NCBP3, CHST6, EFR3B, TMEM132A, SPARCL1, RSL24D1, TSPAN18, CHCHD10, RPS5, ZFAND2A, FNDC3B, ABCB4, NDUFA7, RIPPLY3, GDI1, CBX2, PLCH1, MEIS3, SRSF8, ZFP36, CBARP, TNNT1, HNF4A, TEAD1, COQ10A, NELL2, DLX3, POLA1, RBPJ, FRRS1, PAPPA, POMT1, CYP2A7, CD302, SLC35G1, CDH23, SPATA17, BPTF, GPC6, CSHL1, FAIM2, POLD1, KANK2, PRKD1, HPCAL4, NAALAD2, IFI6, LMNB2, HSD17B13, EDNRA, TMED3, RGS14, CAMK2N1, HMCN1, ANGPT1, EEF1AKMT2, GREB1, SLC2A10, DLK2, CH25H, PSD, KCNQ2, LIMA1, SYT4, RHD, SOX15, GPAM, GSPT1, CLEC2D, MATK, URB2, PITPNC1, ACACA, UBE4A, RNASEL, RBP4, RPS11, WNK1, CIBAR1, LAYN, ZNF852, RXRG, RPL36A, P2RY1, MAFA, B9D1, RASEF, RAVER1, COLEC12, DUSP9, GSTM3, ATXN1, NOVA2, PIANP, ENTPD5, ATP6V1F, KANTR, IFI35, GAREM1, LSM10, ALMS1, PQBP1, SPDL1, ZP3, OR10G2, RPL12, TGFBR1, ROM1, HOXB6, ITSN1, ZNF384, NLRX1, MANEA, GPNMB, GCA, ZHX1-C8orf76, RGS16, GLIPR2, PID1, SLC35F1, SLC38A3, SDK2, LPAR1, IDNK, ACSM5, GLCE, ETV5, NDRG2, HS6ST3, SLC35E2B, FZD1, LFNG, SLC35C1, NGFR, KLF14, MN1, MAP6, OLFM4, RBMS3, ADPRH, ARMH4, SYT3, ERICH5, CHD9NB, WDR36, GRIN2A, RNF113A, ENDOV, ELAVL1, ZNF276, BDKRB2, PARP1, ADAM23, FFAR3, ZNF281, WEE1, LRRN4CL, CHGA, WDTC1, RPS2, ERI1, VRK2, PPARD, PLEKHH3, PKD2L1, PRIMA1, KLF12, RINL, CHRNA4, VANGL2, COX6A1, WSCD2, BSN, SLC9A7, PLAAT4, PEX39, RASSF2, PARD6G, LEMD1, ENKD1, NPY1R, LIMCH1, LRRC73, DPYS, NFKBIE, FBXL16, LMO4, DNM1, KCNK9, PCSK1N, CHMP2A, BATF3, F9, ZNF619, RPL26, CAPN5, MAPK12, EFR3A, ARRDC2, CIT, INO80B, KLHL14, TFDP2, TRIB3, ATP1B1, IGF2BP2, PPP1R3E, S100A10, GALNT12, SCN9A, WLS, TMEM220, ZMYND10, ZNF618, CCNY, FRMD5, CACNG2, RCBTB2, SETD2, CPNE8, TSLP, TBC1D16, STAT4, CDK2AP2, PTGFR, GARIN1B, ITGB8, UBQLN4, ENO2, TTC21A, NHLH1, ADM, C11orf96, ATP5IF1, KIF14, ZBED1, IL11RA, IL2RG, KIAA1614, PNMA3, MGST3, MRPL53, RUFY3, TRIM62, BDP1, PCDHB13, ALDH18A1, PTPN1, ANKRD29, AVIL, CACNA2D2, ARHGEF11, SMDT1, LOC114841035, CGGBP1, PAPPA2, RIIAD1, CA4, VWA8, NEURL1, PCDHB11, IL24, NOTCH2, CACNG4, BZW2, SPEF1, PCSK9, PIM3, ZMIZ1, LAMC1, HIP1, TBCD, TNR, CFAP68, ZBED6, RASL11B, CLDN5, SMIM10L2B, NR4A1, PSMB8, SLC2A12, MYO7A, TAGLN2, SRRM3, FARP1, SOX18, CENATAC, SPART, DENND6B, KRT31, NAT16, BAZ1A, CYBRD1, SVOP, COL14A1, TP53I11, PAX9, C11orf71, TMEM205, CASP1, TMEM266, NOL11, SGPL1, NPAS4, DCDC2, MEST, HMCES, CCL2, MAGED4B, PARP11, CHGB, ANK2, RAB11FIP1, HPS5, TSKU, AKR1C1, SPIRE2, CXCR4, RTL6, SERHL2, CCDC57, ALKBH7, ATP6V0B, ARSI, CTH, LMCD1, STEAP3, APC2, PRMT6, PC, ZNF551, RTP5, RASA1, ELF3, EIF4G1, RACK1, CCDC28B, GNG12, LYRM9, MYB, PKLR, NAP1L3, ITPRID2, RCAN1, CASP8, FAM241B, C12orf60, RHPN1, SELENOK, CRAT, IMPACT, ZC3H13, BLACAT1, IL21R, SCN2B, SDR39U1, NPIPB13, TRAM1L1, PLK4, GLIS1, CAPN3, CFAP92, DDB2, APBB1, HIRA, ZC3H4, STAG1, TRIP11, ARTN, DOK6, TSPYL2, NAPB, SEC14L4, ACSS1, RPL37A, SLC16A10, USP22, P4HA2, TMEM121, CADPS, GSTM5, IGSF3, AVPI1, TNFRSF10B, CDKN1A, H1-3, DOCK2, DYNC2LI1, DTD1, CHD6, ESYT1, CCNA1, RPS13, SMARCAD1, TEKT2, MOXD1, PRKCZ, F2RL2, PRKG2, CREB5, WASHC4, SH3PXD2A, TRAK1, CSPG5, PCSK2, LGALS4, CEND1, SUFU, FAT4, CACNA1G, ERBB2, SRBD1, UACA, SLC18A2, HERC5, GKAP1, RASL12, CCM2L, RMI1, RPL24, KCNN3, ACP4, WWC1, MLEC, CASP2, PRSS27, MAP1LC3A, TDRD9, XBP1, C2CD4A, ETFRF1, NFYA, HSD3B7, TBC1D17, TTYH3, RIMS2, VWCE, TRPC6, SMAD1, INHA, L1TD1, UGT2B15, INTU, RILP, SETD6, CCNO, NMT2, NUDT7, PAWR, CCDC92B, RPS10, EID2B, TCF20, SRCIN1, RAB31, SLC22A5, DPP7, RFTN2, ZNF226, RNF207, EMP3, NAP1L5, PRND, PCNX2, RPL36, NRARP, AP3M1, TSLIG3C, ADCY7, NID1, HEATR5A, APOL4, HSP90AA1, ASB11, ZEB2, ASDURF, NOXA1, RASSF7, ATP5F1D, SNPH, PAQR6, DHTKD1, PCBP4, NHERF2, CAP1, MEIS1, PPIL6, FAS, LRRC37B, TPST1, RNF227, NIPSNAP2, PCSK1, NME1-NME2, CELSR2, HSF2BP, F12, CFAP69, JPH3, EFNA3, BUB1, WRN, SCAMP5, NENF, ZNF678, PRKDC, ITGA1, FBXL7, SLC12A2, RBFOX1, PABPC4L, PABPC4, CNOT9, SLC25A29, SLC25A13, ADGRA3, KLHL35, NMU, CCNH, B4GALT1, DUOX1, PPA1, WBP2NL, GTF2I, RPS17, DNER, TCHH, UHRF1, IGSF21, RNF208, ITGB1BP1, SELENOM, WDR5B, SLC2A11, TRAM2, LRRC17, ATP6V1G2, ZSWIM4, ATF7IP, GNAO1, SSX2, ELN, PLA2G4C, QSER1, GCK, GAD1, DYNC1I1, TOB1, CACNG3, HSPB8, NCKAP5, SLITRK6, MYO15B, LMTK1, CASZ1, SLC38A2, TAP1, AADACL4, EHMT1, PTK7, TARBP1, CARMIL3, NCAPD2, HES4, OBI1, OTC, KIAA1671, GSK3B, EGR4, BNC2, CDC23, PPP2R3A, ID4, NPAS2, GPR37, ECM1, TOP1, PKN2, ENPP1, ST6GAL1, ETV7, THNSL1, LTBR, LY6H, PCDHB8, CIMAP1C, EXD2, SMAD6, DUSP22, TMEM145, ZNF554, WDR4, AKNAD1, SEMA4A, DISP3, ASAP1, ASIP, ULBP3, CLCN4, C16orf86, MT1F, SNAP25, SPATA2L, VASH1, CRABP2, CD79B, ARL8A, SGSM1, NDST3, TMPRSS15, MST1R, DECR2, KCNJ9, KCNE3, TRPM4, CABLES1, PSMD5, PRAC1, TLE2, RBM3, STK3, RAI14, ZSCAN20, MYO9B, TANGO6, UQCC5, PRR7, NUP107, NUP62CL, FLT3LG, PCDH18, FNDC10, CELSR1, NOTCH3, LRP1, B3GALT1, DUSP10, RPL29, UMPS, DRC1, SHB, ARRDC4, DHDH, LUZP1, ACADVL, SCAF11, FBLN7, SURF2, NOL4, FAM50B, VPS35L, ACOT11, B3GALT4, NPRL2, PLK3, NYNRIN, LRP5, BICDL1, RGPD2, SOX4, CHST3, CHST8, DCTN3, SEMA3C, ELAVL3, TM4SF1, BHLHE41, DENND2A, CABIN1, CCDC144A, DHX58, C2orf81, STK40, SEC11C, SPTLC2, CXCL14, MRFAP1L2, CNNM1, THOC2, XKR7, WDR54, NPBWR2, TGFBR3L, PLPPR2, MATN2, INTS6, SAT1, HDAC10, CPD, BDNF, RHBDD2, CYYR1, FOSB, SRM, ANKRD17, PDGFD, RRAGD, DENND2B, COL9A3, MCM2, PPP4R1, FBLN2, UPF2, LKAAEAR1, ADGRF3, PLP2, FAM110A, RXRA, WSB1, LYPD1, OLFML2A, SLC4A2, ANKK1, STING1, SAPCD1, TRIM5, ASPNAT, ATP2B4, SCG5, EPHX4, MUC1, TESC, TMEM198, ST8SIA2, TMEM272, ZNF503, NME2, KCTD13, EXTL2, ASAP2, BST2, IDUA, TNK1, FAM131A, PCDHGA2, ST6GALNAC4, ERCC6L, PKHD1, CFH, BRSK2, COLGALT1, GPR161, LONRF3, CNTNAP3B, DEDD2, CBX5, ALDH1A1, LRRC49, ARID1A, NEUROD2, RFC1, PCDH8, FAM169A, VIL1, ACSS3, YBX2, SOCS3, PTGFRN, CRIP1, PROSER1, PDGFRB, MAP2K6, PHF20L1, SHROOM4, SPATA18, TBX4, TMEM63C, CNTN1, PRRC2C, EML2, STAM, NPFF, NTRK1, SUPT16H, EML3, FAM90A1, USP43, RNF130, TEX15, TMEM271, KTN1, PRSS35, NPW, CECR2, ZC2HC1C, IRF9, SRPK1, ZIC1, CACNA1D, ROPN1L, MTMR2, LIMK1, SNX10, KRT18, TOP2A, FAM178B, ACLY, ALOX12B, CATSPERZ, RSU1, PRRG3, LRRC24, FEZ1, INKA2, NCOA5, DLX4, SLC22A15, SEC23IP, UGCG, KIF1C, ZNF738, MMP24, ABCC1, CELF3, FST, PRRC2A, SERPINC1, MACROH2A2, TMEM37, SLC44A1, COL6A3, LLGL1, SLC6A13, FMNL3, DIPK1A, NBPF14, BTG3, ALDH1L2, OR2M4, HYDIN, PDLIM5, VWC2, TCF3, ZDHHC20, RPS6KL1, LATS2, DPY19L3, DNMT1, BMP6, NAV1, H2AC21, CHRNE, RPL39, PLN, RDH10, AMMECR1, DHX32, P2RX3, SLC24A4, DCAF7, GIMAP2, SSX4, DLL3, SIPA1L3, H2BC4, EPHB4, STK32C, CYP27C1, ADAMTS14, CUX2, TYSND1, NFKBIL1, PKD2, EGR2, TTC9C, EIF1, ELAVL4, PROB1, CYFIP2, SH3TC2, PIWIL2, AMER1, MCM3, APCDD1, MAPK14, ANO5, C7, ZNF461, CORT, CCDC191, NEK9, BAZ2B, FN3K, USP28, FBN3, PHF1, BRD3, CHRNA10, LYN, TRPM8, RAB3B, NPL, CLK1, BEX2, SCRT1, RAC3, PMVK, PIK3C2B, CARMIL2, NCBP1, DLG1, TTC32, CPSF2, RGPD1, AGAP6, STX19, EBF3, RCC2, FRAS1, MAGI1, SLC2A4, PRR36, ADAM10, CCDC157, GSTM1, MAGED1, EIF4G3, TCTA, CD82, PIGN, SMAD7, HLA-B, GTSF1, PTGDS, PGAP4, MYT1, SIX5, RUBCNL, KLHDC9, HMGXB4, C1orf116, ADGRG1, PUSL1, PCK1, HOMER1, MPC1, CLEC11A, TFCP2, KDM3B, LRP2BP, CDKN2D, SAMD10, ZNF813, FLG, HSPA12A, GDF10, CNTN4, ICAM4, RIPOR2, TSPAN33, TSC22D1, CYB561, COL23A1, CADPS2, SNTB1, CIMAP1B, ADRA1A, ARHGEF10, BEST4, AMY2A, MAB21L3, ITIH1, ZNF521, HR, JAG2, CHD1L, N4BP1, CFAP70, MFAP4, SRGN, DRD1, TLCD3B, MED20, RALGAPA2, NPIPB11, FAM114A1, AP1G2, PHF24, AADAT, GDAP1L1, STAC3, TNFRSF14, PTCHD4, POU3F4, TP53I3, ZNG1F, ARX, TNFAIP3, SLC22A17, CCDC163, PDE9A, BBOF1, ERLIN1, TRPC5OS, PIK3R1, MORN3, TMEM38A, EGFL8, EFNA1, SYNGR3, UBE2Q2, H2BC8, PRKD3, NBPF1, PTPN13, NFKBID, CCR6, ST3GAL6, RPS29, YAP1, SLITRK4, GBE1, PEX16, COL16A1, GRIP1, ITGB1, ZNF547, RELL2, HMGB3, LPXN, CACNA1H, GPRC5B, GNB5, TRIM46, TTC23, BICC1, ANKRD36B, GLIS2, PLG, LIN7A, FBXL15, SYBU, METTL24, SPATA24, GADD45G, OSBPL6, SERPINE2, MYO10, GPRASP1, GZMM, CDH17, FAU, HCFC1R1, TMEM130, SERPINB2, NUP205, ZYG11A, PYGO1, TLN2, PARVB, FAM117B, IQGAP2, IGFBPL1, CAP2, A4GALT, MANEAL, ETFDH, TANC1, TPRG1L, OTUB2, TSPAN12, CPPED1, PRELID2, PTPRN, TOMM7, ADAMTSL4, UGT1A6, PLXDC1, LDOC1, CACNA1B, MAP2K3, NOD2, SUDS3, TEAD3, ASGR1, SSX3, SRCAP, FLYWCH1, CKAP5, SPSB3, ZSWIM6, FBXO32, OLFM3, GLI3, ACHE, KCTD21, CD68, AKR7L, HDGF, CSF1, H2BC21, SERPINB7, IPO8, POFUT3, DCTN1, PLPP5, CRYZ, CD83, CTSF, ADGRE1, CDH5, MYLK, SPINT1, PRR29, HAAO, CCDC71L, PIM2, HTATIP2, ZNF705A, PCDHB16, ZMAT1, TENM3, PAPSS2, TMEM151A, ZNF726, PARD6A, PSME1, ZBED4, GPR63, LOXL4, GOLIM4, TET3, CRIP2, CISD1, CP, RPL31, SLFN11, ASIC3, CFAP58, ALDOB, PIK3IP1, UPK3BL1, PTPRO, JPH1, HPS3, LMNB1, POC1B-GALNT4, FURIN, PRELID3A, ADGRL3, TMEM229A, SLC39A10, NDC1, DOCK1, SDF2L1, EIF1B, CBR3, SZRD1, PCDHGA4, CLTRN, KCNF1, JHY, SCAF4, PNCK, MRNIP, TREX1, FBXO6, ATP1A1, MYL5, CIMAP3, OGDH, TTC28, CA7, SLC38A4, FKBP11, ARFGEF3, SETD1A, MAPRE3, FAM133A, LRP1B, CD200, TDRD5, RPL17-C18orf32, UGGT1, ANTXR1, SEMA6B, CDK5RAP2, FGFR2, PLCB2, BCL2L11, TXNDC5, S100A11, CPS1, MAPK8IP2, SELL, SHC2, BRSK1, ZFHX4, PHETA1, WNT10B, TWIST1, DUSP26, PCGF2, PLEKHA8, UAP1L1, BEX5, MYT1L, TCIM, NR4A2, FOXD1, H2BC11, CYSRT1, VMA22, FOSL1, NEUROD1, CREB3L1, GAS1, NMT1, GRIN1, BTBD7, QPRT, FRK, CEBPA, FGFR4, TMEM151B, VSIG10L2, H4C14, NTRK3, RFT1, GPR156, GRIP2, MRPL19, DUSP5, RBPMS2, NPM2, CRB1, H2BC26, MZT2A, VWA5B1, CELSR3, STARD4, EIF4EBP3, FAM24B, SLC4A3, MRC1, ICA1, HYCC1, RIBC1, XXYLT1, SERGEF, MYO1B, SFRP2, KLHL41, CLIP4, APCDD1L, RAD50, THBS4, DOP1A, EPB41L5, MPDZ, CDCA2, SREBF2, CAMKV, NT5M, HMSD, LOC124904411, CEP15, VTN, SLFN12, NPIPB15, AKAP12, POLR1G, DARS2, TRHDE, LRRC23, TIGD3, MARCKS, ATG9B, SOS2, PSMB9, MUC20, WHRN, SATB2, AMY2B, SACS, GEMIN5, COMMD10, LY6L, HEBP2, ME3, ZNF730, CASP6, FRMD6, ZNF654, SAMD12, WDR41, TEX261, NPB, KCNJ11, NANS, ENPP2, TNFRSF13C, MOB3B, CEACAM1, RSPH10B, BMP7, SLC25A26, ENPP3, KLHDC1, H1-2, ZNF251, GSTA1, PEX5L, BACC1, CCN3, SLC68A1, EDA, SART3, PHPT1, SEPTIN10, NEO1, ADAP1, DPY19L1, HLA-DRB1, NOVA1, L1CAM, ZNF772, HS6ST1, NUCKS1, TTYH1, FBXO15, ARHGAP44, RELN, BMPER, ROBO1, ALPL, CA9, DOK5, PRR12, CRYGS, CLEC2L, C2orf66, CCDC146, GAB1, PTGES3L-AARSD1, TPBGL, RHBDL1, CDCA7L, CERS1, ANKRD60, LCT, PERP, CPNE6, CCNI2, MC1R, PLCXD3, DOK4, BLTP2, RBM27-POU4F3, TMEM50A, BMPR1A, SCARA3, CACNG7, GEM, C1S, EP300, ERCC4, UGT2B7, KMO, PNRC1, SERPINB10, LGI1, SNAP23, NSD1, RPS27L, GTF2E1, MICOS13, POU5F1B, CDNF, TNNC1, ANGPTL6, NTSR2, TUFT1, CCT6B, TBC1D9B, C2orf15, ACO1, ASB9, RPL13A, FAIM, PRXL2C, VASH2, GPR19, TACC2, SAMD11, C7orf25, JADE3, DDAH1, SEZ6L2, UNC5CL, PHF21B, PPP1R14A, PDS5A, SULT1C4, FAM149A, SCNN1D, ADCYAP1R1, SLC45A1, RPL35A, ESPN, SNAI2, SIRAL1, DENND5A, RGN, RAB32, PDZD7, PAH, ZDHHC11B, CASP10, HSCB, CDON, RAPGEF1, RASD2, MSH6, BOLA2, DGKH, UROC1, PRAF2, DDIT3, PACSIN1, B4GALNT3, EPS8L2, HCN3, TMEM259, HMOX1, MDP1, STIM2, CPA5, HNRNPA0, HOXB3, MAP3K20, FAM171A1, ERC1, SLC5A3, HOXB2, NGF, ALG11, LRATD2, H2AC18, OVCA2, ISG20, NTN4, CALY, WDR86, RASGEF1B, GRAMD1C, NKD2, GPX8, HAGH, PFDN5, CNBD2, DIRAS2, EVI2B, CDKAL1, UBE4B, CYP4F2, PTPRK, PRL, ACYP1, CREBBP, TCEAL3, GIGYF2, R3HDM4, ZNF217, C8A, EMILIN1, PDE3B, CHEK1, KLF4, POMT2, DACT1, DNAAF3, COL18A1, CD163, AGPAT3, CLSPN, ELAVL2, MATCAP2, KIF13B, HILPDA, TSPAN9, NHSL3, BLMH, ABCA8, ERGIC1, HAO1, SPOCD1, MAGI3, NIM1K, UNG, ID2, SDCBP2, KCNE5, TSPAN8, NES, GSTM2, RBM46, DDN, ARID2, HOXC13, EFNB3, TMEM225B, C19orf81, NUDT18, INVS, PRKCG, OR2T6, HS3ST2, TMEM62, NIPBL, LPP, NEU4, MPP2, DEPDC5, SNX9, RPL27, CNTNAP3, CALML4, MYH10, ARHGAP19, NFKB2, HUWE1, SNX29, SMPD3, C6, SYT13, ATP2A3, STYK1, SIGLEC10, RPL18, ZHX3, COL5A2, LAG3, STK26, ZNF93, RSPH14, FREM1, ATP8B1, PTPRG, CAND1, ECE2, CHD4, ARHGAP26, DRC9, MCM6, DDX25, ANKRD34A, H2BC7, CHRNB2, LMNA, ALKBH2, NUP153, TTLL6, ARL4C, IL22RA1, RENBP, UGT3A2, DENND1C, EXT2, CDH8, CYSLTR2, NPIPA5, COL6A2, VGF, NAA80, SSX7, ZNF296, SQSTM1, SPTBN2, THRAP3, FAM124A, SLC37A3, SLC25A16, UNC5B, AHNAK2, SCML1, RUFY4, LRRC10B, RPS27, TTC9B, LMTK3, RPS14, BCORL1, BCL9, ROR1, SCO2, ZDHHC23, TUNAR, SNX18, ABHD14B, MAN2A1, SYNE2, RTF1, ALX4, GXYLT2, TCEA3, TBC1D3L, ACBD4, C19orf18, MAPK10, FAM53C, LY6E, FHOD1, RCOR2, GPR153, PDE1B, GATM, REM2, RPS9, PPP1R35, ITPKB, EEF1A2, PLAGL2, TNNI3K, MSANTD1, SIM1, DPY19L2, EHD4, PARD3, TTLL12, CXCL8, IL4R, MESP1, MT1E, CD7, LGR6, SEL1L3, COMTD1, CDK5R2, IER3, EMC7, RPL37, PEAK1, ATP11A, CELF2, MAPK11, CRTC1, MEX3A, KISS1R, FASN, KDM4A, CBFA2T3, RSRP1, B3GNT5, TRIP12, GRAMD1B, A1BG, TRPS1, MAFK, RPS20, UNC80, ESRRA, BMP1, HRAS, LZTS1, CDK12, NR4A3, RELB, SH3D19, DHCR7, PRRC2B, MLF1, SLC7A3, LRRC56, PPARGC1B, SMO, YEATS2, PCBP3, CPLX1, SDHAF1, CYP2C9, GRIK3, PPEF1, CNTN2, DTNA, ZBED11, F2R, CDH7, SHFL, EVC, GSE1, EXTL3, CTNNB1, MAP3K6, POLR1A, NFKBIB, XAGE1B, BAZ1B, ATF3, TYMP, PARP14, AGXT2, ZCCHC24, CPLX2, SLC16A2, PLA2G4B, GRIA2, CIP2A, ARHGEF17, ODAD4, ANTXR2, FOS, CAT, MAPK15, MST1, RXYLT1, SLC4A8, ITGA4, SF3B3, GDF1, SCRN1, PCDHB9, GPX4, MACF1, FAP, RTN2, HMGCS2, GFRA2, TBX3, COX20, CA8, HSD11B2, GJB1, ZNF646, ZNF81, CDC42EP3, PABPC5, KIAA1549L, TCHP, RERG, RARA, RPS18, CLTB, FBXO8, PDCD1, COL28A1, TPTE2, PDXP, IGFBP3, FAM229B, HBEGF, TAMALIN, B2M, RABAC1, MAGIX, FBLL1, GPR39, MSC, FDXR, PLEKHG2, LMNTD2, AMOTL2, DNAJC13, SLC35D1, HEATR1, PXDN, TMCC1, WNK4, DUSP14, MARF1, KIAA0040, CXCL11, MAN1C1, RPL36A-HNRNPH2, SBNO2, CDK19, LXN, PTGR1, EVI5, UNC79, TTBK1, RPA1, RAPGEF4, SMAD3, GOLGA8B, CYSTM1, SPMIP6, NDUFB1, HCN2, POLR3GL, CPE, TIMP1, CDH11, TCEAL1, GPX3, STAU2, SCNN1G, GCLC, SLC16A3, MBOAT1, TMCC3, PRKX, SOCS1, INAVA, GNG2, PTGES3L, ALDH7A1, FBLN1, INA, NPDC1, D2HGDH, GIMAP8, GPC2, CRISPLD1, CFAP91, SP2, ZSCAN2, SEPTIN3, OTUD7A, TMEM215, DDX23, REV1, CEP44, PLCG1, CNOT6, C14orf132, ADAT1, HAND2, TGFBR2, APELA, ECE1, HID1, LIPH, TAF6, HCFC1, CENPV, B3GNT4, OLFM1, TPH1, GLRX, TOX2, CIRBP, DYSF, TMEM238, CD4, EPHA10, EGFL7, CALCB, TAF8, CCDC30, LRRTM2, ZSCAN18, OVGP1, EPB41L2, DYNC2H1, NEMP2, SMAD5, CAPN6, CEMIP2, CFAP36, ME1, BTG1, ATCAY, KHDC1, IGF1, SEPTIN8, B4GALT6, INSYN2B, SELENOS, ORMDL1, GPD1, CLASP1, STC2, MID1IP1, SIAH3, HTR3B, BCL2L15, ERVK3-1, HIVEP3, CMTR1, IGSF9B, BTG2, ETV2, PGAM2, USP34, HLA-C, YDJC, ATP2B2, GOLGA8A, PCDHGA5, PAK3, WDFY2, C6orf136, DNMT3A, HERC2, C3, FBXO44, RECK, FZD7, PALS2, ATP1A3, MIF4GD, CALCRL, SLC35F2, CDC42BPB, LRRC2, EPHX2, PARP6, CCR10, TRANK1, WASHC3, CDK2AP1, SCN5A, SPATA6L, RPS6KC1, RPL10, ANAPC1, HERPUD1, COL6A1, BBIP1, VANGL1, XRCC5, CCKAR, ZNF892, BEND6, RPS12, MICALL1, CPB2, NME3, SLC60A1, WNT3, NKX3-1, VSTM2L, DCLRE1B, IFI27L1, HSD17B8, TNS2, H2AJ, ARID5A, SOWAHC, FERMT2, ATF4, CNOT1, LARGE2, MAGEL2, ATOH8, PCDHGA6, DEAF1, COXFA4L2, ZNF83, SLC39A11, PARP12, FNBP1, DTX4, FH, JAM3, SPTBN4, GNL1, AHR, SCG3, SEZ6, TM9SF4, AP3B1, DHX9, ZBTB39, ACYP2, CSTF2, LARS2, IGDCC4, TMEFF2, EPHA5, GYPE, HCLS1, CDH24, SEMA3B, FGFRL1, YPEL4, HERC6, TIMM9, TMEM59L, AK4, PCLO, SH2D6, EPHA4, PHF6, SALL4, HECTD1, HRK, NUDT2, SLC31A2, UTP20, POLR2I, BEX1, MCEE, PRG2, DBNDD2, CIMIP2C, EFHC1, TMEM131L
